Paper: PMC13771482
Gene lists read by software from the paper's tables and supplementary files (Rummagene). Names were converted to human gene symbols, whatever the organism studied; row order is not kept.

Column: CNS-32-e71276-s001.docx-2-VIM
Genes (70): ACP5 AFP AIF1 ANXA3 APOBEC1 APOC1 ASPN AURKB BDKRB1 C1QTNF6 C2 CASP12 CDC50B CLEC10A CLEC12A COL5A1 COL5A2 COLEC10 CRLF1 CST7 CTSS CXCL9 DHRS3 DRAM1 ELN FBN1 GBP2 GCNT1 GJB5 GNGT2 GPR183 HK2 HSPG2 IGFBP6 IL3RA IQGAP3 LILRB3 LILRB4 MEFV MMP12 NCF2 OAS3 OMD OTOA PAX9 PDCD1 PHETA2 PIRT PTGIR PYCARD RHBDF2 S100A4 SCGB3A1 SERPINH1 SLAMF8 SLC15A3 SLC28A2 SPI1 STEAP4 TGFBI TGIF1 TGM1 TIPE2 TLR1 TMEM37 TNFAIP2 TNS4 TROAP WNT2 XCR1

Column: CNS-32-e71276-s001.docx-2-CD109
Genes (75): ABCA1 ADH7 AQP1 B4GALT1 BGN BTK BUB1 C1QTNF2 C1S CCN1 CCNB2 CD3G CD8A CDKN2A CKAP2L CLEC4E COL3A1 COL6A2 CPZ CTSC DLGAP5 DOK2 DSP EIF4EBP1 EPSTI1 F10 F7 FAM111A FBXO43 GPR171 HCAR2 HLX HPGDS HTRA3 ICAM1 IL1RN IL2RB INMT INPP5D IRAG2 KIF2C LBP LGALS3 LGALS3BP LPAR5 LPL LRRC17 MGP MLKL MMP13 MYOZ2 NCKAP1L NRK OSMR POSTN PPL PROCR RAC2 RBM47 RGS1 S100A6 SCARA3 SDC1 SERPING1 SLC10A6 SLC47A1 SMOC2 SPACA1 ST14 SYK TBX15 TGFB1 TM4SF19 TOP2A WNT16

Column: CNS-32-e71276-s001.docx-2-ITGAX
Genes (73): ADAM12 ADAMTS7 ATF3 BAIAP2L2 BGLAP C1QA CASP4 CASR CCL11 CCR2 CD22 CD33 CD4 CD5 CD5L CD74 CNR2 COL12A1 COL28A1 COL6A1 COLEC12 CRIP1 CXCL10 CXCL16 DOCK2 DOCK8 DTL EBI3 ELF4 FAM167B FBLN2 FNDC1 FYB1 GPR35 HASPIN HAVCR2 HGF IFI30 IL20RB IL2RG IL36R ITGAL KCNJ15 KCNN4 KDELR3 LAG3 LAPTM5 LPXN MAMDC2 MCOLN2 MELK MEOX2 MKI67 MPEG1 MS4A7 NCF4 NNMT OSM P2RY6 PARP14 PCOLCE PLAUR PPIC SELE SGO1 SOCS3 STX11 TEC TLR7 TMEM106A TNIP3 UNC93A WNT10B

Column: CNS-32-e71276-s001.docx-2-PLAU
Genes (60): ADAMTS12 ADGRE1 ADGRG5 ARG1 ARPC1B B3GNT8 BCL3 C1QB C4B CCL3 CD244 CD248 CD300A CD52 CD6 COL15A1 COL8A1 CRYM CSF3R CTSK CXCR3 EMILIN1 FAP FES FN1 GDF15 HCK HPSE ISLR ITGB2 KIF18B KIF23 LAT2 LY9 MCOLN3 MFAP2 MMP2 MNDA MSR1 NRROS OTOP2 PIK3R5 PLCB2 PLP2 PTPN7 PYHIN1 RASAL3 RUNX3 SERPINE1 SLA SLAMF9 SLC37A2 SLN SPON2 SPRR1A STAP1 TAGLN2 TMEM221 TNF TSPAN32

Column: CNS-32-e71276-s001.docx-2-THBS2
Genes (74): ADORA3 ANGPTL2 APOC2 ARSI ATP6V0A4 ATP8B4 BAZ1A C4A CALHM6 CD14 CD28 CD300LB CD300LF CD84 CNN1 COL14A1 COL18A1 COL6A5 COMP CYP1B1 ESCO2 GATA6 GPR174 GXYLT2 H4C11 HCLS1 HCST HTRA4 IGFBPL1 IKZF1 IL18R1 IL7R JCHAIN KNG1 KRT75 LOX LOXL2 LRRC25 LRRC8E LTBP2 LUM LY86 LYN MX1 MYOD1 NCF1 NFATC4 PIK3AP1 PIMREG PLEK PRDM6 PSMB8 PTX3 RCN3 RHOH S100A14 SASH3 SERPINB8 SH2D2A SIGLEC1 SIGLEC5 SIX1 SPN STAB1 SYT8 THBS1 TIMP1 TNC TNFRSF1B UNC93B1 WAS WDFY4 ZBP1 ZC3H12D

Column: CNS-32-e71276-s001.docx-2-CD68
Genes (71): ADAM8 ANGPTL1 ANGPTL4 ANGPTL7 ANTXR2 AOC3 APOBR ARHGAP30 ATP6V0D2 BATF BLNK C3AR1 C5AR1 C6 CARD11 CASP8 CCDC80 CCL5 CCR1 CD300LD CDHR5 CENPF CH25H CLEC4D CTSD CYBB CYTH4 DHRS9 DOK1 DUOXA1 EPHA3 EVI2B FABP4 GRN HMOX1 HTR2B IL33R IRF5 IRF7 ITGA5 KYNU LAMA4 MRGPRF MYOF NEIL3 NEURL3 NR1H4 PARVG PLAC8 PLIN4 PMP2 PODNL1 RFLNA RUNX1 S1PR3 SERPINF2 SFRP4 SLAMF6 SLC11A1 SLC43A3 SRPX THBS4 TICAM2 TIFAB TLR4 TLR6 TNFSF11 TREML2 TWIST1 UCN2 VAV1

Column: CNS-32-e71276-s001.docx-2-FLNC
Genes (68): ABCC3 ACTC1 ARHGAP25 BST2 C1QC C1QTNF3 CCL8 CD200R1 CD37 CD48 CD8B CDCA5 CDKN2C CEBPD CFI CILP CLEC11A CLEC6A CLEC7A COL6A3 CSF2RB CTSE CXCR4 DNASE2 DPT EMP3 F9 FAM180A FCER1G FCGR1A FCGR2B FXYD5 GDF3 GGTA1 GIMAP4 GPR65 HK3 HP IBSP IL21R IQGAP2 ITGA11 KLHL6 KLK9 KRTDAP LSP1 MYO1F MYO1G NLRC5 NUPR1 PBK PTPN6 RAB20 RAB32 RIPK3 RTL3 SCARA5 SCGB1A1 SLAMF7 SNAI1 SP110 SP140 TFCP2L1 TFPI2 TIGIT TLR8 TRIM6 USP18

Column: CNS-32-e71276-s001.docx-2-GPNMB
Genes (77): ACTG2 ADAMTS14 ANG ANKLE1 ANPEP ANXA1 ARHGAP45 ARL11 B3GNT3 BST1 CAPG CCL4 CCL7 CCN5 CCNB1 CCR5 CCR7 CD180 CD36 CD3E CD53 CDK1 CENPA CEP55 CFH COL1A1 COL1A2 COL4A1 CTSH CTSZ DCN DKK2 ECM1 EDA2R EGR2 EMP1 FAM187A FBLIM1 FOXD1 FST GPR84 GPX8 IGF1 IGSF6 ITGAM KLF5 LCP2 LOXL1 MDFIC MFAP4 MFAP5 MMRN1 MRC2 MXRA8 MYOM3 NOX4 OAS2 OLR1 PAX1 PHEX PTAFR PTPRC S100A11 SCARF2 SIGLEC15 SKA1 SLC7A7 SOAT2 STRA6 TACR2 TBXAS1 TFEC TLR2 TNFRSF10B TREM2 TYROBP ZMYND15
